Paper: PMC10953278
Source: Rummagene, which extracts columns of genes from supplementary tables. Genes are given as human symbols even where the study used another organism, and not in the table's order.

Column: 13148_2024_Article_1655.nxml-Table_2-Unnamed_0
Genes (5): NR3C1, OXTR, BDNF, SLC6A4, FKBP5
